Paper: PMC12221588 (part 1 of 2)
Source: Rummagene, which extracts columns of genes from supplementary tables. Genes are given as human symbols even where the study used another organism, and not in the table's order.

Column: main.nxml-Table_3-Protein_name
Genes (8): DDX60 TPP1 LAP3 VAT1 FBP1 COTL1 GSN PFN1

Column: mmc2.xlsx-Overview_of_SUMO_proteins-Unnamed_2
Genes (1274): ASXL1 CCT4 TAGLN2 MRPL21 CAPZA2 DNAAF10 GDI1 HNRNPA1 ALDH9A1 PRDX4 DLST PPARA MAP1A ALDH2 H1-2 H2AX PPP1CC MAP1LC3B2 HAPLN1 EPN1 ACTR2 JAM3 DARS1 CORO7 CAND1 ATP6V0C GSTM3 AP3D1 FABP5 RPL13 DDAH1 ATP1B1 H3-7 TTR SLC29A1 EPB41L3 SPTA1 SOD2 CD276 ABAT EIF3I C3 MTHFD1L MCM6 H1-4 CALM1 ALDOC WDR1 AK1 SNCG PRKDC SRC PSMA7 GGA1 ALCAM SEPTIN7 PPP2R2A BST2 VCAN ANXA2 SNAP91 PWP1 MAL2 OPTN PIP4K2C ATP2A2 RPN1 POR ABCA9 RAB21 SART3 TMEM97 ACRBP CHCHD3 CRYM FASN DSTN CLTC CPSF7 PCBD1 RPA1 TUBB2A MIF PPIB SERPINA3 PRDX1 PCDHB14 HSPA14 COX6A1 RBM25 GOT2 CIRBP SMARCC1 PSMB3 CSNK2A3 CYB5R3 DNAJA1 ARF1 AMPH DTX2 VARS1 TK2 UFC1 ECI1 EIF5A RAD23B SNRPN NSF PLXNB1 HPX GCN1 CSNK2A1 PFKM STK24 CELF1 FN3KRP HMGN2 RAB5C FH HPRT1 HADHA SP1 TST SYTL2 NUP210 EIF3B ACIN1 MYPOP SEPTIN3 U2AF2 PHF6 NOMO3 PFDN5 RACK1 HSD17B10 TECPR2 MAT2A CLDN11 MECR TUFM IGSF8 PFKP ANXA1 HBA1 AP2A2 NSD3 DDX39B DNAJB6 CDC42 AK3 XIRP2 LETM1 APMAP KHDRBS1 ASNS UGGT1 TRAP1 FGA SRM TWF1 ELOC TRMT1L CKAP4 PSAP AP2B1 SAR1A NRXN2 MYL12A AGT GPS1 PLEC TXN2 PDIA4 VAT1 HSPA2 CNPY2 SEPHS1 RPS19 RPL3 SERBP1 MAP1S STOML2 PSMB6 PDXP PACS1 DDX3Y PRPF8 LAMP1 IMPDH2 DEFB130A RAB10 KCTD12 PSMD11 NEFH SPARCL1 PSMD2 C4B MAPT RPS2 ADD1 SEZ6L2 PLIN3 SIX5 ALK HSPA1A PFN1 NAP1L1 QDPR NOC4L ARCN1 RPS4X GLG1 GART SERPINA1 PTMA SH3BGRL YWHAZ SMC3 TXN MYH10 HNRNPU PRDM15 LMNB1 TCP1 RPL13A ERI3 ATP8A1 NDRG1 TPI1 TSN ACTN1 AARS1 MTREX BLMH RFC4 ATP5F1E DYNLL1 RPL17 EXOC1 RPS3 MOG EPB41L4B SHMT2 DCTN1 NAMPT TOP1 CISD1 CAPN2 TPP1 PYGL HDGF POTEJ HSPA8 FKBP1A ARPC1A SPTBN1 SLC6A1 ITIH3 PSMD7 SARNP IDH3A PGAM1 PRDX6 RTCB TLN1 PSMD6 PGM1 DPYSL2 CAT NUCLEOLIN ACTN4 PPAN AP2A1 COPA ARID5B GALNT2 LMNB2 CALR ACTG2 NT5C2 PCNA IDH1 EIF4G2 HSPB1 CAPN1 MAPK3 CSK CFL1 ILF2 ARHGDIA ELOB HNRNPH2 TOMM40 ZFR PMP22 FHL1 USP11 MDH2 ATP2B4 HNRNPH3 LLGL1 H1-0 SSBP1 IARS2 PGM3 COPS4 YWHAH RPS27A RAN ANXA7 FOXQ1 STK26 SNRPD3 HTRA1 TGM2 ACLY HNRNPA3 SRP14 HNRNPD CAMK2A RPLP0 CTNNB1 HIBCH PRCP GPI HSPD1 MARS2 MBP NUDC RPL4 CRMP1 SPTAN1 KPNB1 VAPB ECHS1 UTP15 VCP HARS1 ALDH1B1 ATP6V1B2 RPS5 PPP1R14B NPEPPS RPL7 TTYH1 CRYAB MAP4 UPF1 HNRNPA2B1 CADPS SYNGR1 PRSS1 GLUL WDR81 HSPA4 ATP6AP1 PARK7 BSG CAMK1 RPL37A OPA1 CORO1A STIP1 COPB2 CTNNA2 NPTX1 PCMT1 OMG MTCH2 RANBP1 RBMX NDUFA8 AFAP1 HSPA12A ITIH4 SPATA18 GCLC DDX21 GRWD1 TTC1 ANKFY1 ADAM23 HCFC1 KMT2D ACSF2 EEF1D ATP5IF1 USP9X SIRT2 DPYSL5 AIMP1 NIT1 APOA1 LUC7L2 ACAT1 MYH9 HNRNPDL LDHB RUVBL1 RALY MUC3A PFKL CFB IMMT H2BC5 SLC4A1 COL12A1 VDAC3 RPS27 FUS SRSF3 SLC1A3 CTNND2 FGB UCHL1 ZNF785 RANGAP1 NOP2 PGK1 DDX39A CRAT MLC1 ACSL4 STRAP M6PR MAPK1 CNDP2 CAD DHX15 EIPR1 NIT2 CAPN10 SLC1A2 SF1 HEBP2 BCAN APOD KHSRP PNP H1-3 ATP5F1B PEG10 SKI DLG4 HMX3 FGG UGP2 CANX GPD2 H3C13 APEX1 ACSL3 RARS1 ABCE1 COX6B1 MUC2 TUBB PLP1 SYNCRIP PSMD10 SEPTIN9 DDX46 LGALS3BP RBM12 PSMC5 HAPLN2 SERPINH1 TUBA1C RPS16 EHD1 CAPZA1 GNB2 SRP68 EEF1G TUBB3 PDIA6 TMOD2 TRIM25 ACOT2 PRDX3 ALB DUT EIF4H SYNGAP1 FARP1 AQP1 HK1 SF3B3 IPO5 LRCH2 PSMD3 MT-CO2 CCT5 H1-5 MGST1 ORM1 SYT1 EPN2 SELENBP1 HBG2 TUBA4A SYNGR3 EIF3D ALDH6A1 PSMD4 MAP2K2 SF3B4 RPL5 GSPT1 VBP1 TRA2B FKBP8 XRCC6 DEFB130B GFM1 NOMO1 PRRT2 CCT8 SKP1 LAP3 HMGB1 HNRNPUL2 HNRNPK SEPTIN2 TXNDC17 OLA1 PSMB4 RPS7 GLUD1 SNRPE DMTN MGST3 AGAP3 SPARC COL6A3 RAP1A SYNJ1 PGD PRMT5 SF3A1 ACOT7 VDAC1 CBX3 MYO6 GYPB L1CAM EIF2AK2 RPRD1B LARS1 RPL10A APRT PRKAR2A BMS1 CLPP MARCKS TUBB6 CA1 RAB3A TPPP GPHN DGKA SEPTIN11 GNB1 CLIP2 RPS15 ATP5F1A NARS1 HUWE1 G3BP1 RPS14 DDX19A AHCY NAV1 HSP90B1 ECH1 ZNF888 ADAM10 COX5A HIPK2 RAB2A MCM7 HINT2 BPNT2 IGF2BP2 GNB4 FARSB AP1B1 UBQLN1 NUMA1 MKRN2 FKBP2 IPO7 PSD3 SMC1A FMN2 YARS1 DMWD PCBP2 EWSR1 YWHAE GOT1 TMED10 DTD1 FABP3 HNRNPF SMU1 UBA1 UBE2L3 A2M PTBP1 PEBP1 COPS6 ITSN1 RBP1 ARF3 MATR3 RBBP7 SNRPA ME1 APEH NID1 SRSF1 RPS26 SLC25A5 ACTR6 COX5B AIMP2 MTHFD1 PPIA COPG1 SH3GL2 NES CAMK4 ADD3 HSP90AA1 TOMM20 HSPA1B TOMM70 EIF4A3 SEC61A1 CBR1 PDE2A KIF5B LRP1 TARDBP RPL6 MYL6 LRPPRC MDC1 PPIF ADNP SF3B2 OTUB1 RAB1B RTRAF ATP1B2 NRGN GLOD4 SPTBN2 PCDH9 ALDH5A1 EIF4G1 CAPN5 ASPH VWA5A UBE2I TAPBP EEF1A1 G3BP2 CYBC1 BAG3 PRPF40A XPNPEP1 EIF2S3 HSPA9 GDI2 C4A ACRV1 KPTN RPS8 NRXN3 COX4I1 PAFAH1B2 CRKL UBQLN2 KRABD2 CADPS2 DBN1 ANP32A MYBBP1A COL6A1 GNAO1 PGRMC1 KIF5C TUBB2B ENDOD1 VSNL1 SSRP1 MAST1 NIPSNAP3A GRIN1 DCTN3 MYL12B ALDOA SFPQ PITRM1 PITPNB RUVBL2 PCYT2 ZBTB12 SPTB EIF4A1 DNPH1 DKC1 PEA15 ADI1 GTF2I AK2 BSN H3C1 EIF3K DDOST AFG3L2 MAP2 DNAJB2 RP2 NUTF2 NOTCH1 RAB3C HINT1 AQP4 CHCHD6 SYTL4 H2BC18 TNPO2 NPLOC4 MAPK9 ADH5 ACYP2 SLC25A12 UQCRC2 CHL1 ENO2 TARS1 PSMC6 PDHB TNPO1 NOC2L NFASC PDIA3 XRCC5 VPS35 NEGR1 C5 U2SURP RAB3D UBQLN4 ACOT1 EIF3H PHB1 DIP2B P4HB SCFD1 GPM6B MED24 CKB RPL8 ANXA6 H2AZ1 LTA4H ARID1B GNAI3 SNCB LASP1 NIPSNAP1 GARS1 HNRNPA1L3 VPS29 PLS3 CTBP1 GK3 PPP5C HBS1L MPI BZW1 NME2 HSD17B12 COL25A1 EIF3E CALM3 SLC25A3 PDCD6IP LSAMP DDX42 H2BC17 RPS3A CSRP1 TINAGL1 TBCA STT3A SLC25A6 CLIC4 S100B NCAN ATP1A3 NONO COL18A1 NAPA LMNA OAT WASL H2AZ2 AKR1B1 SNRNP40 DNM1 TF CBX1 RCC1 CCT2 ACTR1B NUTM1 CENPF VAMP2 CYCS CEND1 SCRN1 FNBP4 PRKCA PSMA2 H2BC9 MDH1 PAICS DDX17 LAMP2 HDLBP ACTN2 ABCA13 CBS HSD17B4 ANP32E GSN XPO5 MT-CO3 NOP58 HP NCAM2 MDN1 LAMC1 CNTN1 TSPOAP1 CHMP4B PGRMC2 ALDH4A1 SURF1 FKBP5 NSA2 PDXK PCBP1 RPS21 NDUFS2 COX7B UBA6 AIP STMN1 SET MPHOSPH10 TKT HM13 LOC102724023 AHNAK CDKN1B ETF1 SNRPB GATD3 EEPD1 VCL WDR36 PRR7 NAA15 NPM1 KRAS HSP90AB1 ATP6V0A1 TUBB4B NRDC ATP1A2 C4BPA RPS10 RPL12 TRIM28 ALDH7A1 LDHA PHYHIPL CNP ATP6V1E1 PDHA1 ALYREF ATCAY GMPS TOM1L2 FSCN1 NANS USH2A ARAP1 HSPA5 VDAC2 KRT13 GLO1 HNRNPH1 EEF1B2 TJP1 SFXN5 H2BC3 HSPE1 BRD3 FKBP4 EIF2B1 PAFAH1B1 RPL23A TNC KBTBD11 COPB1 RBBP6 YTHDF3 RTN4 MYH11 YWHAQ CAMK2D EXOC2 DDX19B EPB42 FLNA DNAJC6 CP CAPZB NCOA7 HNRNPUL1 WBP2 DPYSL3 GNA11 SMC4 SPAG9 PLCH1 NAP1L4 RTN1 CKMT1A SYP PPM1B HDAC2 COL2A1 ALDH18A1 MINDY1 COL1A1 CDK18 NACA GORAB HBG1 RPL10 PRKCSH HP1BP3 NEFL ARHGEF40 CNTNAP1 CALU GPM6A TSG101 HADH EIF5 HBB PSMD12 DTYMK CA2 AGRN MRPL9 HYOU1 PRDX2 PGLS MXRA7 MCM4 FMNL2 ELAC2 GBE1 NDUFV1 RPL18 PIGO AHSG DDX6 MAP6 EPRS1 XPO1 IQGAP1 DAZAP1 H2BC15 MAG APOE YTHDF1 MAP1B PKM SLC4A4 NDUFA1 ATP1A1 KLC1 FLOT2 RPL7A CCT7 PTGR1 PYGB ACTA2 SYPL1 APOA2 HNRNPM NRXN1 SLC25A31 HSPG2 EHD3 PON2 RCN2 GFPT1 EPHX1 PSMC1 FN1 PNPO HSPH1 MORC2 ACADSB LOC102723407 SUPT16H PHB2 SOD1 ILF3 GNL1 DPYSL4 SFXN1 HFE ARF4 NCDN SYNPO2 DDX5 RPS15A EFTUD2 PALM NOMO2 EGFR NPTN SYN2 ACO2 HNRNPL MSTN PHGDH SLC25A4 KTN1 COL4A1 CS ATP6V1A A1BG GAS7 GALC STXBP1 HAGH DYNC1I2 HBD ATP5PB ATP6V1H PCSK1 IDH2 PADI2 NCAM1 EIF2S3B SUCLG1 BIN1 RBMXL1 INA GSTO1 VAT1L RPL15 FOXK1 GTF2A2 NPM3 COL1A2 AP2M1 NIPSNAP2 RPL30 HNRNPAB RPS23 CCT6A DCTN2 TNR OGDH CPNE3 PSMA5 CPT1A RALA DYNC1LI1 ATP5F1D H2BC10 CAPG GOLGA2 UBAP2L GCSH PPP3CB SEPTIN8 RTN3 RPL9 GNAS NDRG2 MYH14 KRT8 BLVRB GNAI2 POLR1C NEFM GAA VIM RAB7A CRYZ KRT9 PRMT1 EIF6 KPNA4 VAPA ATIC PPP1CA KIF5A EXOSC8 RRM1 MSN RAB23 CHD4 ENO1 PSAT1 RAB5A SDHA YWHAB TPT1 GANAB HADHB PABPC1 SSB PIN1 ERLIN2 RPSA CORO1C PUF60 YES1 EPB41L2 PPP2R1A CPT2 ARHGDIB UGDH SFXN3 PTGDS SUCLA2 DCN IFIT5 CTTNBP2 RPN2 RPS27L GAS2L2 DEK EEF2 ARL13B YWHAG RAP1B IDH3G TM9SF3 GNG5 PA2G4 SCARB2 UROD GAPDH RAC1 METAP1 HNRNPR DHX9 DLAT ATP6V1F UQCRC1 EZR HYPK CST3 STK25 PSMA6 MCM3 IARS1 SNRNP70 COL3A1 RECQL CCDC47 H2AC18 ECI2 ZNF428 ESD USO1 PTPRZ1 LANCL1 BTF3 SERPING1 YTHDF2 H2BC21 TUBB4A EIF2S1 NDUFS1 LIMA1 AKR7A2 SKIC8 FNDC3A ANXA5 MT-CO1 TPM3 SERPINC1 CAP1 ANXA11 TICRR APOH SNRPG PARP1 CPB2 PSMA3 CACNA2D1 FXR1 LAMC2 MAP1LC3B PRPS1 DYNLL2 SND1 CADM3 C1QBP ABI2 DHX36 SF3B1 SYN1 SIRPA SNCA SNRNP200 OXCT1 ASAH1 UNC45A ECPAS CCDC33 CRIP2 ANK2 CCT3 MPC2 MCCC2 BPIFB1 MAOB SLC3A2 DBI HNRNPC DYNC1H1 MACROH2A1 RBM14 NEO1 MCM5 DLGAP3 DDX3X H3-3A RDX H2BC14 GFAP PPM1G SYT5 DDB1 F2 HDHD5 MAP6D1 C9 PYGM CALM2 RAB1A BCAP31 GSTP1 CTSB S100A13

Column: mmc2.xlsx-Genelist_of_SUMOylated_protein-NB
Genes (713): FKBP4 AK2 ACRV1 SIRPA CRYAB PDHA1 OPA1 CLIC4 PRDX1 SEPTIN9 SKI FXR1 HBA1 C3 CP PADI2 SIRT2 TLN1 ECHS1 TXN NDRG1 GLUD1 HSD17B12 LMNB2 DNM1 MTHFD1 VAT1 TF GNAO1 NFASC SET CTNNA2 TXN2 ABCA13 ATP6V1E1 EXOC1 SFPQ TJP1 PPM1B PITPNB RAC1 SYP CDC42 SPTAN1 GAPDH PARP1 HNRNPA2B1 ALDOA ILF2 MYH10 YWHAZ DDX3X ATP6V0A1 HSPA5 GNL1 H2BC18 MDC1 PABPC1 HNRNPU VCAN TRAP1 LLGL1 MDH1 MAG IDH1 IPO7 RPS4X LMNB1 BPNT2 DPYSL2 PPIA CAMK2A TAGLN2 PARK7 NONO NAP1L1 ERI3 CCT2 ALDH2 PSMA5 SNAP91 EIF4G1 EEF2 STK25 MT-CO1 CNDP2 YWHAB DYNLL2 HSD17B10 LAMP1 HMGB1 PPP2R1A SELENBP1 SOD2 IQGAP1 ENO2 SYPL1 ATP1B1 FABP3 GORAB SNRPE MT-CO3 NANS NUTF2 EGFR ABI2 ARHGDIB FASN UPF1 KBTBD11 APOD LDHA RPL15 LOC102724023 TARDBP HSPB1 SYN2 GPM6A SPTA1 RPSA SPARCL1 H3-3A CCT5 ACTN1 CAMK2D SND1 COL6A3 TSPOAP1 MAPK1 TUBB2A IMMT TUBB6 CYCS HSPA9 GALC SMU1 GPS1 ACO2 HAPLN1 GLO1 ANK2 DHX9 ATP5F1A LTA4H ATP6V1B2 CRYM MGST3 COL1A1 HSPA4 ASPH MRPL9 SRSF3 GNB1 NCAN LOC102723407 UFC1 SLC6A1 RP2 CAPN10 VWA5A ARHGDIA NSF HNRNPM CFB ARHGEF40 FHL1 ATP5PB HNRNPC HSP90B1 DDX3Y HAGH TRIM25 AHCY RTN3 CAT NPLOC4 RPL17 RARS1 RPS7 H1-2 TTR SLC4A4 GPI GAS2L2 TICRR KHDRBS1 RANBP1 ACRBP PRR7 TPI1 RAP1B H2BC5 ARF3 PTBP1 H1-0 BAG3 NDUFA1 PRDX2 TNPO2 RECQL NCAM1 PGM1 GNG5 VAPA SEPTIN2 TUFM PEBP1 ALB HSPD1 DLST DKC1 HSPA8 H3C1 OTUB1 CORO1A MAT2A KPTN SPTBN2 FMN2 FSCN1 DPYSL3 ESD ANXA5 CHL1 H2AX ZNF888 IGSF8 LRP1 HP XPNPEP1 C1QBP HYOU1 YWHAG ANXA2 SYNJ1 PHGDH TGM2 NIPSNAP2 AP2A2 ADAM10 SNCG MUC3A PSMD3 ATIC ALYREF NEFM CLDN11 PCMT1 SPARC GAA DYNLL1 PSMC5 BLVRB COPB2 VAT1L PTGR1 H1-3 PTGDS RPA1 RPL3 PCBP1 SMARCC1 ANXA11 ATP6V0C PEA15 PHB1 CAPZB CNP DEFB130B HSPE1 STK24 FGA RRM1 EZR SCARB2 FUS NDRG2 TOMM70 PPP1R14B FGB CRMP1 PGAM1 DBI MAOB SYN1 H3C13 MATR3 SOD1 TARS1 MKRN2 SLC3A2 H2BC17 EEF1A1 H1-5 RPS2 SLC25A5 GNAI2 APEH ALDH5A1 C4A HMGN2 HNRNPA1 PHB2 CCT6A COL3A1 CYBC1 DDX21 NACA RPL7A ACSL4 SLC25A4 DYNC1I2 DYNC1H1 H2BC3 EIF2S3 EEF1D UGGT1 PIN1 GNA11 TST CENPF VDAC3 PRDX6 CNTN1 GSTM3 APOE ATP5F1E PPP2R2A PGRMC1 ECH1 PNPO MIF RPS3A AP1B1 PSMB4 CKB CFL1 BZW1 NAP1L4 LAMP2 KRABD2 HDGF UCHL1 SLC4A1 CAPN5 AK3 PSMB3 ABAT MAP4 CANX EIF4A1 APOH NARS1 PHYHIPL GDI1 BCAN SERPINH1 PRKCSH C9 TPP1 ENO1 PSMA2 H2BC9 RPS15A TOMM20 KIF5C H2BC15 RPL37A PRKDC UQCRC2 DHX15 MAP1LC3B RPLP0 TUBB OAT H1-4 GFAP GSTP1 RPS27L PSMD4 PWP1 RPS8 HIBCH CTNNB1 DIP2B ACOT7 LDHB SEPTIN3 GCN1 MAP2 XPO1 CTBP1 MYL12A LAP3 MAP1LC3B2 GSTO1 RACK1 ALDH4A1 EIF2S3B GDI2 COX6A1 ADH5 AKR1B1 ALDH7A1 EPB41L2 S100A13 RPN1 NUDC H2AC18 DEFB130A PA2G4 RAN SSBP1 DCTN2 HADHB TKT EPB41L3 CA1 SH3BGRL ACTN4 F2 TPT1 CEND1 PALM DGKA HNRNPDL HNRNPR TUBB3 FLNA AHSG MYH11 PRKCA HSP90AB1 GNB4 ALK SFXN3 SYT5 USP9X PCBP2 NDUFS1 A2M UBE2I EEF1B2 ATP5IF1 ANXA6 PLS3 PTPRZ1 RPL7 HNRNPK HSP90AA1 VCP MYO6 TUBB4A SERPINA3 ASAH1 CCDC47 DMWD PCBD1 APMAP FKBP1A APOA1 GATD3 HNRNPH2 TPM3 TNPO1 COX5B AK1 RPL18 TNC AIMP1 MT-CO2 PON2 FNDC3A CALU HAPLN2 RBP1 ATP6V1F EIF2S1 CS CADM3 ARF1 HNRNPL GNB2 ATP2A2 PSMD12 GLG1 RPS27 EIF4A3 DBN1 RAD23B DDAH1 HK1 OGDH RTCB SLC25A3 SH3GL2 MOG SLC1A2 FN1 HADHA VAMP2 NPEPPS UBA1 BSG SSB ALDH9A1 SERPINA1 CAP1 ALCAM COPA ILF3 STXBP1 LANCL1 ACSL3 QDPR HNRNPH1 RBBP6 APEX1 PPARA SEPTIN8 NSD3 CTSB KRT8 ANXA1 YWHAE HINT1 MAP1B LAMC2 NPM1 SYTL2 SFXN1 PSAT1 HNRNPA3 C4B KHSRP RPL8 TCP1 MCM5 CBR1 APOA2 MAST1 HBB H2BC21 XRCC5 RPRD1B ENDOD1 ECI2 TNR MYPOP DTD1 NDUFA8 WASL COX7B KMT2D ATP1B2 VDAC1 STK26 RPL13 LARS1 ATP6V1A SEPTIN7 NCDN ACAT1 IDH3A UBE2L3 HP1BP3 CORO7 GANAB MBP PSMA3 LSAMP PRPF8 ATP2B4 NEFL MARCKS PKM MACROH2A1 CSRP1 HFE ATP8A1 RPS23 TTYH1 TECPR2 PTMA GLUL INA ATP5F1B HNRNPA1L3 HDLBP RPS14 PGD MAPT SRM HSPG2 CPT1A WDR1 AMPH SYNPO2 RAB3C FH DNAJC6 ACTR6 DDOST CAPN2 PAICS RPS27A SKP1 IDH2 PDIA3 SERBP1 CRIP2 YWHAH NME2 CCT8 MYL12B FOXQ1 LMNA PRDX3 H2BC10 H2AZ1 S100B GOT1 AKR7A2 CAPN1 VDAC2 CAD ARAP1 OXCT1 CTTNBP2 CLIP2 CLTC TUBB2B RAP1A NAMPT MDH2 COL25A1 DPYSL5 HBD ADD3 FN3KRP SAR1A ADD1 PMP22 H2BC14 SLC1A3 RPL9 ALDH6A1 CALR MORC2 COL1A2 EIF3D CCT4 FGG AARS1 ANP32A NUCLEOLIN H2AZ2 KPNB1 DCTN3 CRKL SPTBN1 IARS1 PGM3 NIPSNAP3A CAPZA2 HPX ARPC1A EEF1G EPHX1 DLAT PLP1 SYNCRIP COX5A AQP1 PPIB NT5C2 GCSH VIM AP2M1 CA2 RAB5C P4HB PLCH1 PGK1 PPIF ASXL1 CCT7 NID1 EIF5A COX4I1 SF3B2 HNRNPD ATP1A2 CNTNAP1 WBP2 AHNAK PCSK1 AQP4 GOT2 AP2A1 ALDOC ACSF2 MYH9 IARS2 MSTN GSN PLEC SERPING1 HINT2 SCRN1 WDR81 RPL12 NEFH

Column: mmc2.xlsx-Genelist_of_SUMOylated_protein-LGG
Genes (1025): PRKCSH TXN2 TPM3 SOD1 ACSF2 ALDOC CNDP2 ARHGDIA COL18A1 SRSF1 EIF3I ALCAM SMU1 PSMB4 PKM STK24 DCTN1 VAT1L CAT CANX PARK7 PLIN3 WDR81 MCM5 SLC25A12 APOH EIF3H EIF2B1 KPTN PGAM1 MARCKS PCBD1 MAPT NPTN PIN1 PSMD3 GNB4 FLOT2 OGDH CPT1A PWP1 ILF2 TOMM70 GPI SERBP1 ALDH7A1 SOD2 MAP1B SLC6A1 HNRNPD MAP1LC3B2 CAPN1 IQGAP1 PFKM FN1 DDX3X RPS8 SF3B3 SYPL1 BZW1 PPP1CA PHB2 ADNP NID1 COL6A1 DDX39B LDHB ADAM10 EIF3B GGA1 LLGL1 MAG EZR RPRD1B MAP1LC3B U2AF2 NME2 ECI1 DEFB130A VCAN LDHA NONO ADD3 PSMA5 TOM1L2 ABI2 RPS27A CAPN5 EPB41L4B BSG RPS15 COPB1 RTRAF H2BC10 CLIP2 GFM1 NCOA7 EPB41L3 CPB2 CNPY2 UQCRC1 RAC1 PEA15 ADH5 YWHAE PPP1R14B ANXA2 PSMD7 PLS3 RACK1 UPF1 DNAJC6 DDX6 SMARCC1 NEFM METAP1 TTC1 COPB2 PAFAH1B2 FHL1 PAICS H2BC14 ACSL3 MATR3 LMNA CDK18 MAP1S SERPING1 ECH1 CA2 EPB42 KIF5C ALDH6A1 PRMT1 HNRNPL PDHA1 AK3 H3C1 APEX1 XPO5 MAOB VAMP2 HSD17B10 COX7B HNRNPK PABPC1 SHMT2 KLC1 OTUB1 HNRNPA1L3 RPL37A SLC25A4 SLC4A1 SRSF3 FOXQ1 RECQL TUBB CDKN1B HSPB1 GFPT1 PRDX3 HDLBP ZFR TLN1 ARAP1 ATP8A1 COPG1 NEFL PCMT1 RPL12 FKBP4 NARS1 NDUFA8 APRT LASP1 RPN1 NFASC TNR CAPZB H2BC17 TAGLN2 CST3 GALNT2 UGGT1 CORO7 DDX19A AHSG SNRPE BRD3 CCT5 LMNB1 MYH9 CHL1 SURF1 TARDBP PDIA4 PSMA6 ARID5B INA ATP1A1 HYOU1 HP1BP3 SIRPA FGG ECHS1 DNAJB6 CLIC4 KRT9 H1-5 AQP1 SCRN1 RPS27L CPT2 AK1 PSMD4 SUCLA2 NEFH ECI2 MCM6 NPM1 COX6A1 GALC SPARC EGFR TRAP1 HNRNPDL GRWD1 ELOB EPN2 FLNA SNCA CAD EIF3K GSPT1 ATP1B1 PPP1CC RPL6 HNRNPH3 SH3BGRL DYNLL2 CCT4 EIF3E C4B FMNL2 CAPZA2 GPM6A PLEC COL6A3 TF H2AC18 PLCH1 TUBB2A AQP4 ALDOA FH H2BC9 COL1A2 H1-2 PA2G4 CADM3 MAST1 MYL12A CCDC47 HFE DDX39A C5 TNPO1 EIF4A3 YWHAG MRPL9 MT-CO3 HMGB1 SUCLG1 PSMA7 MAT2A HM13 PPIA ATP5IF1 PRDM15 RPS4X ATP1A2 ANXA11 MCM4 DNAAF10 ATP5PB COX4I1 EXOC2 LRP1 HBB CCT7 MGST3 ALDH9A1 ATP1A3 RBP1 CORO1A EPN1 NDRG2 IPO7 MECR AMPH HSPA12A GPM6B AP1B1 ELOC BST2 PRDX4 HNRNPH2 NUCLEOLIN SYP TRIM28 COL25A1 ME1 ERI3 RPL8 PRR7 RAB3C HNRNPC GAA NUTF2 C4A GNAO1 YTHDF2 TRIM25 AHNAK CBR1 SH3GL2 NAV1 ACLY SPTA1 HSP90B1 SF3B1 PSMB6 G3BP2 GLUD1 GNAI2 ALK STK25 DBI ENO1 VAPB RPN2 HAPLN2 KHDRBS1 DYNC1H1 EIF4G1 MXRA7 BCAN KRT13 ARPC1A SPARCL1 AARS1 DPYSL2 GFAP RPS23 HADHA RAB3A PPP3CB PRSS1 PADI2 DNM1 TMOD2 S100B TRA2B ANXA1 GPS1 RARS1 NIT2 ATP5F1B TUBB2B ATCAY PGD DNAJA1 HSP90AA1 ABCA13 EEF1G TECPR2 LSAMP LRCH2 PTGDS PSMA2 HINT2 SNCB RUVBL2 ALYREF FNDC3A CAPG MAP2 YWHAH H1-3 SEPTIN2 SEPTIN3 CHD4 UCHL1 CIRBP PGM1 COX6B1 H1-4 PPIF HMGN2 RPS7 RBBP7 NANS ATP6V0A1 H2AX PIP4K2C EEF2 AP2A1 CTBP1 KRT8 NIPSNAP3A SRM PEBP1 AKR7A2 IMMT TCP1 GSTP1 OAT PRKAR2A DYNLL1 SNRPB ACTN4 GSTO1 RAN PGM3 MBP SPTBN2 AK2 RBM12 ANXA5 CAPN2 PTMA ESD ENO2 KBTBD11 RPS2 FOXK1 FMN2 NIPSNAP1 PNPO CSRP1 H2AZ1 TST GATD3 DLAT ACAT1 GOT1 LETM1 GNL1 TINAGL1 H2BC21 DYNC1I2 VIM NPLOC4 PPP5C ALDH5A1 C9 RBBP6 SEZ6L2 ARF4 MYH10 ALDH2 DEFB130B IDH2 KPNB1 BPNT2 COPA GCN1 SFPQ DDOST SSB TJP1 MUC3A CRKL PCBP1 SNRNP200 KIF5B DPYSL5 SNRPG NPTX1 IGSF8 LRPPRC COX5B TAPBP GAS2L2 ZNF888 PRKCA MDH1 ORM1 RTN3 RPL23A STXBP1 TGM2 DTYMK MCM3 FKBP5 LAMP1 RCC1 NSF TSG101 MOG PHB1 HDGF PTBP1 IARS2 CBS PALM ACSL4 PGK1 DPYSL4 MACROH2A1 NAPA HSPA5 KMT2D RALA NES RPL17 CFB CNTN1 ACTN1 MTCH2 NAA15 HNRNPA3 SRC UGP2 GCSH ENDOD1 NAP1L4 ALDH4A1 P4HB SLC25A3 DBN1 RTCB CTNNB1 DMTN QDPR TKT TUBB6 HPX S100A13 NAMPT SYNGAP1 SIRT2 H2BC15 ATP1B2 ARHGEF40 HSPG2 DDAH1 SET PRDX2 VDAC1 HSP90AB1 GNAS PPP2R1A CTTNBP2 RPSA IDH3A ITIH4 CRIP2 CEND1 PPARA PSD3 HNRNPA1 MAL2 ATP6V1A USO1 FN3KRP EPHX1 DKC1 DUT BLMH HYPK PCBP2 GART DDX3Y CA1 GAPDH GOT2 MARS2 EFTUD2 HNRNPM ALB AIMP1 FGA AHCY HAGH GNB1 CS ANP32A HNRNPAB EIF3D LARS1 YTHDF3 SCARB2 PSMC5 SYNPO2 A1BG APOD YWHAZ RBM25 SLC1A2 PDHB CYCS DNPH1 HNRNPR ACOT7 OPA1 UQCRC2 IGF2BP2 CYBC1 PTPRZ1 RPS3A RPL13 LANCL1 CLDN11 RPS15A NIT1 PSMD6 SEPTIN11 ILF3 CKMT1A TMEM97 HNRNPH1 ACRBP DLST SYTL4 RTN4 EXOC1 STK26 SPTBN1 G3BP1 EIPR1 PRRT2 MYPOP NUTM1 MORC2 CAPN10 PRPF40A HSPD1 COL12A1 HSPE1 RUVBL1 FKBP1A XPO1 DMWD HCFC1 ASXL1 TPI1 BCAP31 MT-CO2 WBP2 COL4A1 SYNJ1 EPRS1 PFKL CKB EEF1B2 HSPA9 ATIC MT-CO1 SERPINA1 IARS1 CCT8 SAR1A COL2A1 GPD2 EIF2S3B MKRN2 ACOT1 APOE IDH3G GAS7 NEO1 H2BC5 SKP1 UBA1 NDUFS1 NIPSNAP2 RAB3D YTHDF1 TICRR PRDX1 NSD3 ATP6V0C KCTD12 HSPA1A F2 DCTN3 DDX17 EIF2S1 FUS NPEPPS H2BC18 ANXA6 TOMM20 COL1A1 PRMT5 TTR APEH GNB2 HBD NCAM1 PCSK1 NAP1L1 GDI1 VWA5A RP2 PMP22 DPYSL3 PSMD10 APMAP VPS35 LAMC2 APOA2 CTNNA2 ATP5F1E ERLIN2 PPIB IDH1 FGB CP ABCA9 CBX3 GORAB PPM1B HMX3 HUWE1 CSNK2A3 ASPH RANBP1 GOLGA2 TTYH1 MDH2 MDN1 EIF5 H1-0 VAPA CCT3 TSPOAP1 FSCN1 MED24 PITPNB ZNF428 CAMK2A GTF2I EIF2S3 MGST1 RPS10 XRCC6 ATP6V1B2 HIPK2 FASN AGT H3C13 PDIA3 MAPK1 OXCT1 GMPS CCDC33 GLG1 CKAP4 EEF1A1 H2BC3 GLOD4 HIBCH ACO2 RCN2 EIF4A1 ATP6V1E1 HNRNPU HSPA4 H2AZ2 CORO1C MAP2K2 ACTR1B TMED10 MUC2 HSD17B12 LOC102723407 ABAT SPTAN1 CBX1 LGALS3BP SERPINH1 SKI YWHAQ SMC4 TNC RPS14 MSTN VDAC3 MAP1A SYN1 ATP6V1F APOA1 MDC1 RPL15 PHYHIPL PRPF8 VCP NCAN USH2A CNTNAP1 CFL1 XPNPEP1 GDI2 FKBP2 RPL9 HP LMNB2 KRAS PSMA3 SMC3 IPO5 DNAJB2 SNAP91 CRAT PHGDH DSTN PON2 TOMM40 HSPH1 LAP3 RPL7 MTHFD1 ASAH1 NUDC DGKA BAG3 ANP32E YES1 RPS27 ANK2 TBCA SPTB DTX2 TPPP HNRNPF DTD1 PCNA TUBB3 RAP1B DCTN2 ACRV1 UBE2L3 SLC1A3 TUBB4A TWF1 CALU TPP1 PFN1 MYH11 DDX21 PRDX6 ACYP2 WDR1 RAD23B CCT2 DIP2B HSPA8 KRABD2 SFXN1 GNA11 HAPLN1 SFXN5 CAMK1 MPI SP1 ATP5F1A SLC4A4 A2M MYO6 COL3A1 COPS4 VAT1 NACA WASL SYTL2 CCT6A SLC3A2 SFXN3 DDX19B RPL7A SERPINA3 PSMB3 AP2A2 CAMK2D MSN NT5C2 CRMP1 CSNK2A1 DDX42 HBA1 ARHGDIB ATP2A2 KHSRP FABP3 HBG1 GLO1 CRYM CTSB CLTC TARS1 TXN EEPD1 TUFM SYNCRIP VDAC2 LOC102724023 ACTR6 CNP C3 GNG5 CHMP4B PTGR1 DHX15 BIN1 ALDH18A1 SEPTIN8 SUPT16H PEG10 FXR1 MINDY1 MIF RPLP0 SYT1 BTF3 ITSN1 GSN HK1 BLVRB MYL12B SRP14 PLP1 H3-3A CDC42 HSPA1B DHX9 SERPINC1 ACTN2 NDRG1 HNRNPA2B1 SEPTIN7 CRYAB SLC25A5 ASNS PSMD11 PARP1 ADD1 NUMA1 SF3B2 MAP4 SYN2 DARS1 HINT1 ARF1 UBE2I CALR PPP2R2A AP2M1 ANXA7 SND1 RPL3 MAPK9 RPL18 TNPO2 SNRPN PSAT1 XRCC5 COX5A CHCHD3 RRM1 EEF1D RAB5C SYNGR3 XIRP2 LAMP2 AGAP3 USP9X RPA1 ADAM23 PRKDC C1QBP PYGB UFC1 SEC61A1 GARS1 KTN1 EPB41L2 JAM3 LAMC1 EIF5A CAP1 ACTG2 SYT5 ACOT2 HBG2 YWHAB ACTA2 AKR1B1 TUBA1C CENPF RAP1A PDIA6 SSBP1 SEPTIN9 L1CAM SNCG NDUFA1 AP2B1 HADHB GSTM3 OPTN SELENBP1 GANAB PGRMC1 NCDN HADH PSMD12 GBE1 LTA4H TPT1 ATP2B4 GLUL HPRT1 ARF3
